Paper: PMC8474405 (part 10 of 11)
Gene lists read by software from the paper's tables and supplementary files (Rummagene). Names were converted to human gene symbols, whatever the organism studied; row order is not kept.

Column: mmc8.xlsx-T5-Gene_refGene
Caption: Patient SCLC 5 Annotated Mutations by Sample
Genes (504): ZNF536, GABRE, OR10G4, ADAM20, LRP3, NUTM2F, FGD5, PDSS1, OR13A1, ZC3H12A, COL20A1, ZNF567, SPG7, PTCD1, MYO18B, SERPINB6, AKAP13, ERICH6, ACSM4, CALB2, PDE3B, ELFN1, CDH11, MUC16, POLR1A, GOLGA8B, KLHDC7B, DCAF12L2, ZSCAN25, TCEAL6, ZFP82, PCTP, RIC1, UNC5D, SLC25A25, ENGASE, VPS13C, CDCA2, NRSN1, UNC13C, VPS11, SNX19, FRMPD2, PMFBP1, PLEKHH3, OR8A1, UNC79, CIAO3, GARIN5B, TKTL2, BTBD3, AAR2, SYNRG, TFE3, CNTNAP5, NFIC, PKD2L2, CMKLR1, DMD, CCNF, PIGN, PIGR, ZNF500, ZNF775, PABPC5, DNAJC13, PYCR1, GARRE1, PPAN, SYNGAP1, PSMC1, HIVEP1, ADGRG4, PBOV1, TDRKH, FAM171B, NCOR1, BRWD3, RUFY3, GNA12, ETV3L, ATP10D, IGSF22, VWCE, IGSF3, GNAS, MUC19, OR10G2, ANK2, KCTD1, FTSJ1, MAFK, LBX2, SYTL4, CD2AP, OLIG1, TMEM52B, WHR1, NECTIN3, SLC26A4, HEPH, TWF1, SLC25A12, PAGE5, PATJ, AK2, BLTP1, LPO, ADRA1A, PDZD2, PLXND1, FBXL7, PTPRB, HCN3, OR51G1, SCN10A, PPP6R2, CCDC120, RNF217, ARHGAP22, ATP8B4, OR8B3, TTC39B, TMEM132C, FAM135B, ALOX12, EMCN, CLEC10A, GPR139, ANAPC5, ADAMTS12, PLPP4, ARL14EPL, WDFY4, COL4A6, PPP1R21, SANBR, KDM4E, DYNC1H1, NPC1L1, DGKZ, KPTN, ATP8B2, AICDA, SLCO1B3, MXI1, GPM6A, ZNF467, GOLGA6L22, ARHGEF9, RNF31, RYR1, MRPL19, LRFN2, OR8K3, CRMP1, TTN, CADM3, CUL4B, VWA3A, NLRP5, RPA1, PRICKLE3, GPM6B, TENM2, CEP131, CBX5, LRRC7, SAMD3, SLCO1C1, NAP1L2, PAH, SEMA6D, ABTB1, ARMC6, SVIL, ALDH1L1, PIP5K1A, EOLA1, LILRA4, FLG2, PACRG, ZAN, PLEC, DIPK2B, NCBP2, KIF21B, TUBB4A, TBP, IER3IP1, CACNA1A, TRPM2, SERPINA11, HMCN1, CCL11, COL7A1, NID2, ITSN2, APLP1, PARP4, TAS2R10, TNFRSF4, NPHP3, MAP4, ZSCAN32, SATL1, ZNF317, NFASC, EPB41L4B, PHF8, GON4L, GPN1, TACC3, GRIN2A, SCN9A, ZNF468, ZNF488, DSP, ABCA1, TENM1, ZNF229, MAGEC1, AHNAK2, FFAR2, PCDHA10, PDE4A, IGBP1, HDAC6, NDUFAF4, CFHR2, LAMB4, OR10H2, MUC4, CDK12, TRPS1, HINFP, OSBPL7, SPIN2A, IQSEC3, TNK2, TOP3B, STYK1, USP38, SCN1A, COL1A2, NLRP6, NTRK1, CDKL5, NACAD, ZNF679, OSGEP, CHCT1, MAD1L1, KLC1, SPATA31A6, RAVER1, GATM, IQSEC2, GPRASP1, SOD3, VANGL1, ELAVL2, LRRC32, FBXO8, RPS6KA6, OR4C16, COL9A1, BRINP3, PTPRD, DCN, ARHGAP23, TUBB2B, ABCC6, TAF7L, CHST4, DDX60, ADGRF5, IMPDH1, EML5, DOHH, TULP2, TRDN, FEZ1, TIMELESS, PLK2, IGFN1, HEPHL1, MUC5B, RIMS1, NKX2-6, OR52A1, KCNJ3, LRRN2, DNAH5, CD163L1, CWC25, NEB, TMED3, GPR183, IGSF1, MAGEB6, IL1RAP, HMGA2, RASSF10, CPM, PSG11, L1CAM, METAP1, ERCC2, COL21A1, PFKFB1, KIF13B, EXOC3L4, WWC3, ERBB4, OR13D1, PLXDC2, AR, ZBTB35, ERICH6B, RNASE7, HERC4, GHSR, ITGA4, NPLOC4, GPIHBP1, SHTN1, NLGN4X, ZNF629, MS4A14, HIF3A, OR4N2, SST, GLDC, OXSR1, SLCO4A1, TBC1D25, TASOR2, DMXL2, FRMPD3, CDK5RAP1, SH3KBP1, EPPK1, ARGLU1, LHFPL1, DNMT1, PIGZ, OR6N1, DLGAP4, PTH2R, OR5K3, ZNF880, MAP4K3, SCLT1, C8orf34, CD1E, LRRIQ4, MPP1, POLR2J3, SHROOM2, TAS2R60, FAHD1, SNX10, DDX60L, OR4C12, RTL8B, TOGARAM2, MUC3A, MINPP1, PRR12, NTM, LRCH1, PHF14, VWC2, FBXL16, TPR, NSD2, TPCN2, KBTBD13, FSCN3, ELP6, CDH12, CAMK2D, PNLIP, SPATA7, TGM6, ARHGAP33, DNAH12, MTMR11, ATG7, GCC1, AGO4, MIA2, GPR35, RP1L1, RNF213, FGL2, CNTN4, GATA4, NHLRC2, PTTG2, NYX, NFE2, PPP1R10, KCNIP2, ELN, ABCD1, CSPG4, L2HGDH, GK, BBX, SMYD1, SPHKAP, POLR3A, CEP162, RAB27B, TNFRSF11B, ANKRD11, APOA4, HARBI1, PDCD2L, C1orf226, EFHB, CAPN15, M1AP, BEX4, UBA1, RTL5, OR2T11, MEF2D, OBSCN, POC1B, MUC12, FAT4, ABCA13, ZCCHC12, PLD1, PRAF2, FLVCR2, POM121C, MYO9B, URI1, CFAP69, TP53, LOC102724197, RPSA, ADAMTS14, MTCL1, SLPI, LRRC40, KIF1B, CLSTN1, SACK1G, TRMT2B, MTNR1B, PNPLA7, ADAM9, CT47A6, ZNF669, SEMA3E, ITGA2, FERD3L, NHSL2, ZNF395, CD99L2, IL17REL, NHS, KPNB1, LRP1B, HTT, FSCB, WNK2, CDH9, OPCML, SAGE1, LONRF3, DMRT3, USP8, INO80, SPATA31A3, SPEF2, STAC, SEZ6L, ZNF418, LPAR5, BSN, TMX3, MRPL43, ANKRD18B, MYLK4, GYG1, RALYL, RIT2, RBMX, ZNF555, GABRA3, PIK3C2B, SLC35F1, SPATA6, MLLT1, ADGB, OR5AR1, SRP72, MMRN1

Column: mmc8.xlsx-T6-Gene_refGene
Caption: Patient SCLC 5 Annotated Mutations by Sample
Genes (482): OR8K3, TMX3, ATP8B4, COL20A1, VWA3A, AAR2, KCNIP2, MTCL1, DMD, SPATA31A3, IGSF22, PLPP4, NTRK1, TIMELESS, LAMB4, DIPK2B, FAM135B, POLDIP2, SRP72, IGDCC3, NECTIN3, NPHP3, OXSR1, SHTN1, WNK2, ITGA4, PTPRD, NHS, CEP162, POM121C, GABRE, DMXL2, PLD1, RIMS1, SACK1G, TWF1, SLC25A12, TRPM2, KCTD1, ENGASE, PHF14, RIT2, ABCA1, MAGEC1, CEP131, OR13D1, DACT1, AK2, TNFRSF11B, ARHGAP22, NLGN4X, KLHDC7B, VANGL1, ZSCAN32, PTTG1IP, WWC3, DNAJC13, ELN, SAGE1, GPRASP1, LPO, HMGA2, IQSEC3, BEX4, ZNF418, MEF2D, MS4A14, MUC4, ATP10D, DMRT3, CAMK2D, DCAF12L2, ADRA1A, CADM3, POLR2J3, COL9A1, PCTP, DCAF12L1, COL7A1, PATJ, NHLRC2, ARHGEF9, VWC2, PHF8, SEZ6L, TCEAL6, DNAH5, CHCT1, CPM, FSCN3, FAT4, TAS2R60, PIGR, CIAO3, PIEZO2, TUBB2B, CLSTN1, NRSN1, LHFPL1, ERCC2, FBXL16, PSG11, PRAMEF1, ANAPC1, IL1RAP, EVX1, RNF31, MUC16, ARMC6, RNASE7, VPS11, RELN, FSCB, ZAN, UTRN, TGM6, OR5K3, TSPAN18, DDX60L, RYR1, SPHKAP, FGL2, SPANXN5, STYK1, IL17REL, PPP1R10, BRINP3, ALOX12, APOA4, SLC35F1, RBMX, SPATA7, OSGEP, ACSM4, OR5H15, OPCML, EPB41L4B, GGA3, CD163L1, GPM6A, TKTL2, GCC1, MUC12, F2RL1, GOLGA6B, TRPS1, NID2, SAMD3, L2HGDH, SLC26A4, RB1, ANAPC5, C8orf34, ZNF669, SNX19, ARHGAP33, ABTB1, KIF1B, SCUBE3, GRIN2A, TDRKH, PNPLA7, CALB2, SATL1, AGO4, ELFN1, KBTBD13, PIGN, NFIC, SETD1B, OR4C12, SPG7, ZSCAN25, LRFN2, DNAH12, GPIHBP1, SMYD1, ATP10A, HINFP, COL21A1, MXI1, TPCN2, SLCO1C1, ZNG1A, SANBR, NOTCH2, CCL11, DDX60, HEPH, ZNF469, ZNF536, CD2AP, ERBB4, ARL14EPL, GLDC, FOXC2, IGBP1, PLK2, TUBB4A, TRMT2B, PTH2R, HEPHL1, PDE4A, NFASC, ELP6, HLA-DRB1, SYNRG, OR51G1, CWC25, NYX, TRIM61, BRWD3, OBSCN, HTT, SPATA6, LRRN2, RASSF10, BLTP1, PTCD1, OR10H2, ATP8B2, PABPC5, RNF217, INO80, ZBTB35, DOHH, FLVCR2, LRRC40, OR13A1, VPS13C, POC1B, PLEKHH3, PBOV1, DSP, NKX2-6, OLIG1, ADGRG4, LRRIQ4, DNMT1, LRRC4B, ZNF555, MIA2, DCN, NLRP8, ELAVL2, NEB, PAH, FAM90A1, RP1L1, PTPRB, FLG2, PACRG, CNTN4, MYO18B, AICDA, ITGA2, CUL4B, GOLGA8B, PLXDC2, ZNF775, TTN, SCN1A, RALYL, GPM6B, L1CAM, IQSEC2, ZNF468, ADAMTS14, PAGE5, SERPINB6, NACAD, CFHR2, GNA12, UNC5D, FRMPD3, PLEC, DGKZ, KIF21B, SPATA31F1, ADAM9, CFAP69, ZNF880, MUC3A, MAGED2, IGSF3, ZCCHC12, CDH9, PCDH11X, CLEC10A, FBXO8, NLRP5, CCNF, NSD2, EFHB, EMCN, DLGAP4, LPAR5, ADGB, IMPDH1, HMCN1, ATG7, MUC5B, HDAC6, CCSER1, UBC, SLCO4A1, RNF213, CDCA2, OR4N2, GPR139, PRR12, PFKFB1, APLP1, IGSF1, MAGEB6, GOLGA6L22, HIVEP1, BTBD3, PMFBP1, MST1, MAFK, NUTM2F, OR6N1, RPL13, TRDN, CUX1, ADAMTS12, CT47A6, OR4C16, TAS2R10, FLG, CMYA5, ITSN2, CCDC120, TMEM132C, ADGRG2, PRICKLE3, EML5, AS3MT, OR10G2, SPEF2, OR2T11, CDKL5, TENM1, LRCH1, GK, ANK2, TTC28, TASOR2, AR, CHST15, PLN, LILRA4, TENM2, CDH23, AGRN, MLLT1, ABCD1, POLR3A, PRR35, UNC13C, PPP1R21, TAF7L, BBX, EXOC3L4, KLC1, CD99L2, CDH12, NHSL2, FERD3L, MYO9B, ALDH1L1, GDPD2, IGFN1, WDFY4, USP38, PIGZ, F5, PCDHA10, OR5AR1, PPP6R2, CBX5, CRMP1, CAPN15, ZNF229, SPATA31A6, ODF1, PYCR1, COL1A2, SLPI, ANKRD11, PDZD2, FRMPD2, SCN10A, RUFY3, MPP1, RTL8B, KRTAP5-5, TIA1, IER3IP1, NDUFAF4, TPR, GPN1, OR8A1, ZNF500, SCN9A, ZNF679, LRP1B, DDX23, PIK3C2B, LIMA1, AKAP13, ADGRF5, SYNGAP1, GON4L, CHST4, CHRM3, FOXK2, PLXND1, RYR2, UNC79, FTSJ1, ZNF467, GHSR, C1orf226, ZNF629, LMTK3, MAP4K3, SST, LBX2, METAP1, DYNC1H1, TOGARAM2, TMED3, SH3KBP1, CNTNAP3B, ADGRA1, ABCA13, LRRC7, MRPL43, SLCO1B3, FEZ1, LRRC32, TFE3, PSMC1, GABRA3, GARIN5B, TBC1D25, RTL5, MYLK4, SEMA3E, CDK5RAP1, MTMR11, GLOD5, GATA4, PPAN, SVIL, NPC1L1, TP53, PAK1IP1, CACNA1A, BSN, CMKLR1, FBXL7, PTTG2, FFAR2, COL4A6, PDE3B, MUC19, WHR1, TMEM52B, PSMG1, FAHD1, CD1E, NFE2, MTNR1B, NCAN, ZFP82, MAD1L1, RPS6KA6, LRP3, NCBP2

Column: mmc8.xlsx-T7-Gene_refGene
Caption: Patient SCLC 5 Annotated Mutations by Sample
Genes (469): TENM2, LHFPL1, FLVCR2, FAM90A1, TRIM61, CADM3, OR2T11, ZNF536, ABCA13, ANKRD11, IGBP1, STYK1, LIMA1, FCGBP, PBOV1, NHSL2, EXOC3L4, CD2AP, OR10G2, OSGEP, IQSEC3, CHST4, CCL11, ADAMTS12, PACRG, OR51G1, NLRP8, USP38, LAMB4, NID2, IGSF3, CDH23, PRICKLE3, CALB2, TAS2R10, LPO, OR13D1, ADAM9, MUC5B, CUL4B, GARIN5B, FAT4, MTCL1, CAMK2D, AGO4, UBC, ELAVL2, OR6N1, DMRT3, ITGA4, FOXK2, DMXL2, IGFN1, CUX1, TDRKH, NECTIN3, MUC4, MRPL43, ELFN1, PIGR, MYO18B, SACK1G, GATA4, SYNGAP1, OR8K3, TPCN2, PMFBP1, CDK5RAP1, PCTP, BEX4, PHF8, CAPN15, SCN10A, MAP4K3, GDPD2, ADGRA1, ADGRG2, EHMT1, CDCA2, ALOX12, NUTM2F, CHCT1, ZNF679, IQSEC2, COL9A1, DMD, CD1E, SCUBE3, SLPI, DNMT1, SEZ6L, LILRA4, PTPRB, MXI1, UNC79, IGDCC3, PCDH11X, NCBP2, GPR139, VWC2, FBXL7, NDUFAF4, SLC26A4, ZCCHC12, TWF1, LRRC7, MAGED2, TIA1, POLR2J3, MUC3A, SVIL, DCN, AKAP13, ABTB1, CDH12, MADCAM1, RUFY3, ADGB, HDAC6, SLCO4A1, ZNF468, PSG11, COL1A2, VANGL1, WHR1, CDKL5, SMYD1, ZNF555, ATP8B2, RASSF10, LPAR5, EPB41L4B, PPAN, TPR, NTRK1, SPATA31A6, MYLK4, APOA4, SCN1A, CT47A6, PIK3C2B, ZNF467, CFAP69, ARHGAP22, FBXL16, TASOR2, PAH, POM121C, KRTAP5-5, IMPDH1, SCN9A, TMX3, PSMC1, TAF7L, VPS13C, NHS, ARHGEF9, POLR3A, NCAN, TMEM132C, TRPM2, OR4N2, NHLRC2, PLEC, RNF31, OR5H15, ADAMTS14, UTRN, GPM6B, CLSTN1, PDE4A, PCDHA10, C1orf226, HMGA2, ARHGAP33, RNF217, NFE2, DDX60, CD99L2, ELN, LRRN2, CFHR2, TSPAN18, ANAPC5, OPCML, FTSJ1, FSCN3, BRINP3, RP1L1, NRSN1, PLXND1, ARL14EPL, ABCA1, FOXC2, CDC27, FRMPD3, POC1B, EML5, ERBB4, PTCD1, AICDA, SST, GRIN2A, RYR1, OR13A1, KCTD1, OXSR1, OR4C16, RIMS1, TBC1D25, DDX60L, PAGE5, PTTG2, TP53, RNF213, OLIG1, FAM135B, HUWE1, NLGN4X, PFKFB1, RBMX, TFE3, ADRA1A, SEMA3E, ZNF500, CACNA1A, PIGN, GHSR, DYNC1H1, COL7A1, HINFP, APLP1, SANBR, RALYL, DCAF12L2, RIC1, WDFY4, SATL1, IGSF1, GPM6A, GOLGA6L22, CMYA5, SNX19, FRMPD2, PDE3B, MS4A14, GON4L, OR4C12, ZSCAN32, CNTN4, DDX23, OR5AR1, NKX2-6, MAGEB6, TGM6, HEPHL1, LRRC40, SYNRG, PLK2, RELN, SLC35F1, ATP10A, PABPC5, SPATA6, CRMP1, WWC3, FBXO8, PLPP4, ZFP82, NYX, GK, MPP1, BTBD3, CPM, MUC19, RIT2, HEPH, BRWD3, PNPLA7, CEP162, SLC25A12, HIVEP1, ZNF629, PIGZ, KCNIP2, PLXDC2, MAD1L1, PRR12, BSN, DAZAP2, AR, BBX, SPEF2, MTNR1B, CHST15, ZNF775, IER3IP1, FERD3L, ACSM4, CD163L1, KBTBD13, PLEKHH3, IL17REL, ZNF229, KIF1B, DOHH, ATG7, FGL2, PYCR1, LBX2, TENM1, PHF2, PTH2R, GPIHBP1, RPL13, F2RL1, FSCB, TCEAL6, SPATA7, ITGA2, ZSCAN25, LRRIQ4, UNC5D, DIPK2B, DCAF12L1, L2HGDH, RPS6KA6, VPS11, RNASE7, ARMC6, TMEM52B, GPRASP1, TOGARAM2, TRMT2B, PDZD2, METAP1, LMTK3, COL21A1, ZAN, PLD1, GABRA3, KIF21B, SLCO1C1, TNFRSF11B, AAR2, EMCN, SLCO1B3, TUBB2B, VWA3A, INO80, CBX5, NEB, ADGRG4, CEP131, ENGASE, HMCN1, LRRC4B, COL4A6, LRFN2, SPATA31F1, AK2, SPANXN5, CDH9, SAGE1, GOLGA8B, PTPRD, SAMD3, TUBB4A, SRP72, IGSF22, BLTP1, MYO9B, CHRM3, LRRC32, ADGRF5, CMKLR1, ZNF669, OR10H2, SHTN1, FEZ1, ZNF418, SERPINB6, MUC16, SPG7, ATP8B4, PAM, NOTCH2, TOP3B, RTL5, WNK2, PATJ, C8orf34, ZNF469, MLLT1, KLC1, TRDN, DSP, FLG2, MTMR11, TKTL2, MAFK, OR8A1, NFIC, SPHKAP, L1CAM, DNAH12, MEF2D, PLN, GCC1, LRP3, DGKZ, NFASC, NPHP3, LRCH1, DNAH5, PRR35, GLDC, GNA12, MIA2, ELP6, EVX1, FAHD1, GPN1, PPP6R2, NLRP5, DNAJC13, ATP10D, UNC13C, ERCC2, OBSCN, PPP1R10, KLHDC7B, LRP1B, RYR2, RTL8B, ALDH1L1, TTN, SPATA31A3, AS3MT, IL1RAP, CIAO3, NPC1L1, PAK1IP1, CCDC120, GLOD5, TMED3, FFAR2, PTTG1IP, ABCD1, PPP1R21, EFHB, COL20A1, CWC25, DACT1, FAM228B, CLEC10A, TRPS1, NSD2, OR5K3, ZBTB35, TAS2R60, HTT, POLDIP2, ANK2, PHF14, TIMELESS, GABRE, MAGEC1, ITSN2

Column: mmc8.xlsx-T8-Gene_refGene
Caption: Patient SCLC 5 Annotated Mutations by Sample
Genes (477): PLD1, CT47A6, DMXL2, TMEM52B, PRR12, ACSM4, FEZ1, OR4C12, SLPI, CYP21A2, MPP1, ADGB, DIPK2B, ADGRF5, SEMA3E, BTBD3, IGSF3, L2HGDH, SLC25A12, GPN1, CRMP1, LRP3, TCEAL6, MTNR1B, DMRT3, VPS11, LPO, AK2, ATP8B2, CMKLR1, PACRG, ZCCHC12, EML5, CDH12, ZNF229, MLLT1, LMTK3, ARMC6, PPAN, TMX3, PDE3B, IL1RAP, ABCD1, SANBR, KIF1B, OR6N1, SNX19, WHR1, OXSR1, SLCO1B3, IER3IP1, L1CAM, KCNIP2, POLR2J3, ZNF775, PSMC1, AICDA, PBOV1, BSN, HEPHL1, HTT, CEP131, CCNF, PIEZO2, SYNRG, RYR1, AR, CDK5RAP1, IQSEC3, OR10G2, DSP, TASOR2, C8orf34, MUC19, PIGR, TRPM2, CPM, TENM1, PLEKHH3, CADM3, ZSCAN32, TMEM132C, ZNF500, PRDM9, MS4A14, FAM171B, DDX60, FGL2, MAP4, GARIN5B, SERPINB6, PTPRB, TAS2R60, GLOD5, PDE4A, DNAH12, MTMR11, IQSEC2, DNMT1, PAGE5, MAP4K3, FLVCR2, CLSTN1, STYK1, KRTAP5-5, IL17REL, TMED3, PTCD1, MUC16, MEF2D, NHS, GOLGA8B, NLRP7, DYNC1H1, DMD, CIAO3, CFAP69, MAD1L1, TRDN, TIA1, NFASC, ANAPC5, HS6ST1, PRR35, OBSCN, PHF14, NECTIN3, TUBB2B, PAK1IP1, PTPN20, FOXC2, GATA4, UTRN, MAGED2, PCTP, RBMX, TDRKH, TFE3, HIVEP1, POLR3A, METAP1, PCDH11X, MAFK, ATG7, TOGARAM2, DDX60L, ZNF679, RELN, MYLK4, KCTD1, OLIG1, TWF1, ADAMTS14, NYX, HEPH, LRFN2, USP38, MTCL1, IGDCC3, ENGASE, ZNF467, LRRIQ4, SMYD1, ARGLU1, CHCT1, ADGRG4, OR2T11, ZSCAN25, GNA12, SRP72, COL20A1, RIT2, CDH23, FTSJ1, NCAN, LRRN2, CDH9, AGO4, DDX23, TSPAN18, DCAF12L1, ZNF629, MUC3A, CAMK2D, SHROOM3, OR8B3, ERBB4, DNAJC13, ATP10D, PPP1R21, C1orf226, SHTN1, HDAC6, NHSL2, PTH2R, ITSN2, GPRASP1, PPP1R10, TRMT2B, SATL1, GRIN2A, ABCA13, ITGA4, CHST4, ARHGAP22, PRAMEF1, DNAH5, MYO18B, CD163L1, TCAF2, GABRE, LRRC40, ABTB1, COL21A1, ARHGAP33, CACNA1A, CLEC10A, DGKZ, ELN, COL1A2, SPHKAP, PRICKLE3, UNC13C, MUC5B, NKX2-6, FAM135B, HINFP, TRIM61, PSMG1, OR8A1, VANGL1, EXOC3L4, LILRA4, GPIHBP1, LRRC4B, BRINP3, INO80, UNC5D, FLG2, VWC2, HMCN1, BBX, ZNF536, ZAN, KLHL27, CGB3, OR4C16, CWC25, ADAM9, FRMPD3, NSD2, GABRA3, ITGA2, GCC1, ERICH6, TPR, MXI1, BRWD3, NFIC, ADGRA1, PMFBP1, SUN3, CEP162, SPATA6, PYCR1, ETS2, COL9A1, TGM6, OPCML, PTTG2, LIMA1, NLGN4X, APLP1, CHRM3, PATJ, RPL13, EPB41L4B, RNF31, SCN10A, COL7A1, ATP8B4, CAPN15, CDKL5, SYNGAP1, GDPD2, SLC35F1, FAHD1, RIMS1, RNF213, PNPLA7, CNOT1, NPHP3, ANK2, PCDHA10, RNASE7, RTN4RL1, RASSF10, ZBTB35, SLCO1C1, DCAF12L2, MIA2, RYR2, OR10H2, PFKFB1, GPM6A, CCDC120, POM121C, CHST15, UNC79, OR8K3, PLK2, NLRP8, NFE2, IGSF1, TBC1D25, PLPP4, TPCN2, FERD3L, PLN, VPS13C, NHLRC2, SVIL, TAF7L, CUX1, ZFP82, TP53, MAGEB6, FBXO8, SCLT1, GOLGA6L22, MRPL43, AKAP13, TIMELESS, KBTBD13, WDFY4, PPP6R2, FSCN3, WNK2, OR4N2, IGBP1, EVX1, COL4A6, ZNF468, TKTL2, CD1E, CNTNAP3B, PIK3C2B, SACK1G, PIGZ, RNF217, ELFN1, CGREF1, GPM6B, ZNF555, KIF21B, LRRC32, MAGEC1, SEZ6L, CFHR2, OSGEP, GLDC, CD99L2, ERCC2, SAMD3, TUBB4A, BLTP1, TNFRSF11B, NUTM2F, SCN9A, SST, GK, ALOX12, FOXK2, LRRC7, ELAVL2, SPEF2, SAGE1, APOA4, ADAMTS12, RUFY3, NLRP5, PDZD2, ADRA1A, POLDIP2, FRMPD2, PIGN, HMGA2, RP1L1, FBXL16, ANKRD62, CNTN4, AAR2, MUC4, IGFN1, ARHGEF9, CMYA5, LRCH1, LRP1B, ZNF669, EFHB, SPANXN5, SCN1A, TTN, IGSF22, NCBP2, OR13A1, NRSN1, PLXDC2, NID2, RPS6KA6, PHF8, SH3KBP1, TENM2, DCN, RRP7A, LBX2, ARL14EPL, FBXL7, RALYL, SPATA7, IMPDH1, PLXND1, CDCA2, CD2AP, PLEC, FFAR2, PAH, LAMB4, CALB2, SPATA31F1, PTTG1IP, RPSA, WWC3, RTL8B, NTRK1, LPAR5, OR51G1, KLC1, PABPC5, RB1, SCUBE3, BEX4, ZNF418, OR5AR1, GON4L, RTL5, PFN2, EMCN, NEB, GPR139, ATP10A, GHSR, FAT4, ZNF469, CBX5, ADGRG2, MYO9B, TAS2R10, FSCB, OR5H15, SLCO4A1, NDUFAF4, OR5K3, VWA3A, F2RL1, ALDH1L1, CCL11, DACT1, DOHH, LHFPL1, TRPS1, NPC1L1, SLC26A4, AS3MT, KLHDC7B, CUL4B, PSG11

Column: mmc8.xlsx-T9-Gene_refGene
Caption: Patient SCLC 5 Annotated Mutations by Sample
Genes (479): ENGASE, PSMC1, GK, CD99L2, FSCN3, CMYA5, MUC16, NPC1L1, BTBD3, FOXK2, SCUBE3, CPM, AAR2, DNAH12, DCAF12L2, DNMT1, MXI1, NLRP8, IGSF3, DNAJC13, PTPN20, TTN, AK2, SHTN1, ITSN2, DNAH5, MAGEB6, PSG11, MS4A14, DACT1, AS3MT, NYX, AKAP13, GNA12, MTNR1B, OBSCN, LBX2, COL7A1, LMTK3, NHS, IL17REL, L2HGDH, IGSF1, EXOC3L4, TGM6, KRTAP5-5, HMBOX1, FTSJ1, LRCH1, RNASE7, WWC3, PNPLA7, FLVCR2, HTT, ZNF555, PDE3B, COL4A6, NKX2-6, LIMA1, TENM2, ARMC6, PACRG, RNF213, AICDA, LRRC40, RTL5, MIA2, FRMPD2, TDRKH, SPATA31F1, PLEC, SUN3, FLG2, MTCL1, GOLGA6L22, ZNF536, POLDIP2, COL20A1, HMCN1, PIGR, GARIN5B, NSD2, FSCB, OR4N2, METAP1, CHST15, GATA4, TPR, FAM135B, OR10H2, PDZD2, APOA4, PTCD1, HIVEP1, SCN10A, PTPRD, CACNA1A, KBTBD13, OR2T11, RP1L1, CAMK2D, RUFY3, OXSR1, ARHGEF9, CAPN15, ZAN, TWF1, CLEC10A, GPRASP1, ZNF500, ADGRA1, CD2AP, TAF7L, AGO4, NLRP5, PIGN, NLGN4X, ELN, ATP8B4, OLIG1, NDUFAF4, KIF21B, CD1E, POLR3A, PTTG2, CEP131, PCTP, ATP10D, CFAP69, OR4C16, INO80, GON4L, SPATA6, CALB2, TUBB2B, MEF2D, PDE4A, ADAMTS14, ARHGAP33, RNF217, NUTM2F, CCL11, C1orf226, NRSN1, CNTN3, MUC19, PYCR1, FBXO8, PABPC5, CDH23, TCEAL6, CHST4, CDK5RAP1, IGBP1, RIT2, NFIC, BSN, SAMD3, PRR12, PRAMEF1, PLEKHH3, KCTD1, PCDH11X, SLCO1C1, LHFPL1, PHF8, TIMELESS, APLP1, MUC5B, ABCA13, SETD1B, ZBTB35, SYNGAP1, LRRC7, PTPRB, FBXL7, WNK2, CT47A6, ABTB1, PLK2, TOGARAM2, TBC1D25, PIEZO2, F2RL1, CWC25, SACK1G, IGDCC3, DSP, SH3KBP1, PLN, ELAVL2, ANKRD44, SLC25A12, FRMPD3, MYO18B, WHR1, DDX60L, CDKL5, ADAM9, NSL1, PPP1R21, DIPK2B, UNC79, BBX, PAK1IP1, GHSR, FOXC2, BLTP1, TMX3, FAM90A1, GDPD2, PAH, CD163L1, RIC1, SATL1, ZNF469, COL1A2, KLHDC7B, LRRN2, HIF1A, PIGZ, SNX19, PPAN, MYO9B, ABCD1, ALDH1L1, ERCC2, ADGRF5, COL9A1, HMGA2, LRFN2, PPP1R10, ACSM4, MTMR11, PFKFB1, KLC1, OR13A1, SPANXN5, PSPC1, LPO, HEPH, RYR1, GPM6A, TMEM52B, ZC3H3, GPM6B, ZNF467, CMKLR1, OR4C12, ATP8B2, LILRA4, CLSTN1, TAS2R10, SCN9A, ZNF679, HDAC6, OR6N1, GLDC, GPR139, ZNF229, ITGA4, ERBB4, FAT4, DMRT3, RALYL, MAP4K3, VWA3A, NFE2, EFHB, SOX11, IQSEC3, TRPS1, CCDC192, ZFP82, ZNF669, L1CAM, PIK3C2B, PLPP4, SANBR, BRWD3, OR8K3, IL1RAP, MAGEC1, GPN1, TPCN2, VWC2, VANGL1, GPIHBP1, AGRN, VPS11, FFAR2, SCN1A, TMEM132C, ANKRD11, ZNG1A, ADGB, PRICKLE3, FGL2, NHSL2, FHIP2A, SVIL, MUC4, ZNF418, FERD3L, SLC26A4, TENM1, ZSCAN32, NFASC, KIF1B, TP53, AR, DMXL2, RELN, MLLT1, CBX5, MYLK4, MAD1L1, OPCML, EPB41L4B, SMPD1, NECTIN3, RIMS1, PATJ, DGKZ, CDCA2, WDFY4, SEZ6L, CRMP1, GRIN2A, LAMB4, USP38, TFE3, PLXDC2, POM121C, GCC1, TIA1, GABRE, DYNC1H1, IQSEC2, ANK2, CNTN4, ZNF468, DDX60, NEB, PLXND1, FEZ1, SERPINB6, RYR2, OR10G2, SPATA7, DLGAP4, PTTG1IP, HINFP, LRP3, PPP6R2, ABCA1, MAFK, SEMA3E, IMPDH1, SAGE1, LPAR5, PMFBP1, CCDC120, UNC13C, CUL4B, SLCO1B3, OR13D1, EMCN, TASOR2, CHRM3, RPL13, USP8, STYK1, RALY, LRRIQ4, MAGED2, OR8A1, C8orf34, DDX23, NID2, CUX1, RNF31, ELP6, POC1B, TNFRSF11B, DCAF12L1, ANKRD62, CIAO3, RTL8B, PRR35, DOHH, OR5K3, ZSCAN25, ZCCHC12, LRRC32, OR5AR1, LRRC4B, ODF1, CADM3, GLOD5, PAGE5, SYNRG, OR51G1, FBXL16, PBOV1, OSGEP, RPS6KA6, GGA3, TAS2R60, MPP1, COL21A1, UNC5D, ATP10A, TUBB4A, HEPHL1, ZNF629, POLR2J3, BRINP3, MUC3A, CEP162, SPEF2, ELFN1, TRDN, ADGRG2, ALOX12, SPATA31A3, NHLRC2, GABRA3, SPG7, CFHR2, IGFN1, CDH12, ADGRG4, SPHKAP, PTH2R, DCN, FAHD1, SLC35F1, SLPI, IER3IP1, SPATA31A6, TRMT2B, ITGA2, CDH9, EVX1, MRPL43, IGSF22, ANAPC5, PCDHA10, TKTL2, OR5H15, ADAMTS12, NCAN, TMED3, RASSF10, SLCO4A1, ARHGAP22, RBMX, CHCT1, VPS13C, KCNIP2, PLD1, NTRK1, TSPAN18, ADRA1A, ARL14EPL, SST, EML5, SRP72, DMD, PHF14, SMYD1, NCBP2, ZNF775, ATG7, LRP1B, BEX4, NPHP3, UTRN

Column: mmc8.xlsx-T10-Gene_refGene
Caption: Patient SCLC 5 Annotated Mutations by Sample
Genes (480): PCDHA10, NECTIN3, HEPHL1, POM121C, SYNGAP1, ADGB, LRFN2, BORA, MXI1, FBXO8, MUC19, PMFBP1, ZSCAN32, MINPP1, PTPRD, ARL14EPL, DDX60L, ATP10D, SMYD1, VANGL1, SPATA31A3, SAGE1, SCN1A, LILRA4, DNAH12, APLP1, PSMC1, DYNC1H1, PTPRB, MRPL43, C8orf34, MAP4K3, TKTL2, ZCCHC12, ADAMTS12, SEC22C, PLK2, SNX19, CAMK2D, TASOR2, ZNF679, CAPN15, OBSCN, ERBB4, PFKFB1, NFIC, PIGZ, GCC1, COL9A1, DMD, ATG7, TMEM132C, KBTBD13, FAT4, SLC26A4, EML5, DNAH5, IER3IP1, CCDC120, MAD1L1, MAGEC1, IGSF22, OR5H15, RBMX, LRP3, POLR2J3, PLD1, ZNF229, CUL4B, SPATA31F1, ANAPC5, SEC14L1, PIGN, CCL11, ELAVL2, NCBP2, CDKL5, DMRT3, VWA3A, DACT1, NHLRC2, DGKZ, OXSR1, AGO4, OR13D1, DIPK2B, SEMA3E, RTL5, MUC5B, SH3KBP1, PLPP4, ZNF775, MAGEB6, AS3MT, ARHGAP22, RNF31, ADGRF5, OR5AR1, USP38, ITGA2, FOXK2, SLC35E2B, HDAC6, POLDIP2, NLRP5, EVX1, KLHDC7B, GK, FAM90A1, SUN3, RIC1, DCN, ADRA1A, VPS11, WHR1, WWC3, CPM, GABRE, AK2, HEPH, BTBD3, TAS2R60, FRMPD3, MUC16, TIMELESS, SLCO4A1, LRRIQ4, NHSL2, CACNA1A, SEZ6L, POC1B, NHS, PDZD2, PPP1R21, RNF217, ZNF629, CIAO3, ZNF418, TUBB4A, VWC2, MAFK, ALDH1L1, CNTN4, SLC35F1, HMCN1, PRICKLE3, FEZ1, LPAR5, ADGRG2, TRPS1, ERICH6, PTTG2, MS4A14, MYO18B, LAMB4, ANKRD11, GARIN5B, C1orf226, CHST15, ITSN2, NTRK1, OR8K3, NSD2, LBX2, SMPD1, PIK3C2B, ADAMTS14, FDFT1, PLN, OPCML, ELN, SAMD3, MYO9B, GLDC, IGDCC3, GPN1, FRMPD2, CHST4, ANK2, CMYA5, BBX, WDFY4, TMED3, COL4A6, PLXDC2, GPRASP1, CHCT1, GNA12, SPANXN5, SLPI, BRINP3, FAM228B, ZNF500, PAK1IP1, KCTD1, NKX2-6, DSP, CDH12, CEP162, RYR2, GATA4, MTNR1B, ATP8B2, HTT, PABPC5, TOGARAM2, ZNF468, OR5K3, ADGRG4, NDUFAF4, TWF1, FAHD1, SVIL, SLCO1B3, LRRC4B, UTRN, AAR2, PLEC, EHMT1, ZAN, GPR139, OR8A1, CBX5, COL20A1, KRTAP5-5, CLEC10A, IQSEC3, GRIN2A, TAS2R10, FSCN3, RALYL, ZFP82, ALOX12, CRMP1, TDRKH, NCAN, IL17REL, MUC4, ANKDD1A, PTCD1, NEB, SRP72, TPR, SST, BEX4, LRRC32, ABCD1, SPATA31A6, VPS13C, RASSF10, CFHR2, CD163L1, OR13A1, FBXL16, ZDHHC3, AR, PHF14, NPC1L1, UNC79, PRR35, SPHKAP, OSGEP, NRSN1, WNK2, GPIHBP1, TRDN, TENM2, ITGA4, MYLK4, PPP6R2, ARHGAP26, NFASC, DNAJC13, ELFN1, TAF7L, CWC25, SACK1G, CDH9, NFE2, CMKLR1, OR10H2, PPAN, KCNIP2, OR10G2, ACSM4, RNASE7, OR2T11, PSG11, TMX3, TRMT2B, SATL1, LRCH1, TCEAL6, KLC1, LHFPL1, ZSCAN25, KIF21B, KIF1B, OLIG1, MAGED2, IGFN1, MUC3A, DCAF12L2, TUBB2B, FLVCR2, ODF1, RP1L1, SPATA6, LRRC7, RPS6KA6, STYK1, NLGN4X, SPEF2, APOA4, ENGASE, AKAP13, IGSF3, ZNF555, DMXL2, CDCA2, PPP1R10, SPATA7, PLEKHH3, PAH, RYR1, CHRM3, CADM3, ERCC2, SANBR, L1CAM, ZNF469, OR6N1, GOLGA6L22, PHF8, FSCB, ZBTB35, ZNF467, GDPD2, PAGE5, LRRC40, PYCR1, GLOD5, CLSTN1, SLCO1C1, DOHH, HMGA2, MLLT1, RTL8B, ABCA1, FAM171B, TGM6, PACRG, GHSR, RIMS1, LMTK3, RRP7A, MEF2D, FBXL7, GON4L, CDH23, FERD3L, GGT1, RIT2, UNC13C, HIVEP1, FGL2, COL7A1, OR4C16, DCAF12L1, ATN1, ABTB1, TIA1, PCTP, RELN, SERPINB6, LPO, HINFP, COL1A2, CNTNAP3B, PLXND1, ATP8B4, FAM135B, CALB2, EFHB, CFAP69, OR4C12, ZNF536, ATP10A, PCDH11X, NID2, ADAM9, POLR3A, ARHGEF9, GABRA3, PBOV1, DNMT1, ADGRA1, BLTP1, TP53, PNPLA7, EPB41L4B, DDX60, PTTG1IP, FTSJ1, GPM6B, TRAK1, F2RL1, CD99L2, ARHGAP33, PDE3B, PRAMEF1, NPHP3, DDX23, LIMA1, LRP1B, EXOC3L4, CD2AP, PRR12, SCN9A, NUTM2F, BRWD3, CUX1, TPCN2, CD1E, ZNF669, IQSEC2, COL21A1, IGBP1, METAP1, SCN10A, OR4N2, TBP, FOXC2, L2HGDH, TFE3, MPP1, CT47A6, CEP131, PDE4A, SPG7, PTH2R, PATJ, FLG2, EMCN, RB1, UNC5D, MTMR11, TRIM61, TTN, SCUBE3, OR51G1, PIGR, RUFY3, IL1RAP, SLC25A12, GPM6A, RNF213, NLRP8, FFAR2, SYNRG, CDK5RAP1, IMPDH1, ARMC6, MTCL1, SHTN1, ABCA13, TNFRSF11B, IGSF1, LRRN2, BSN, NYX, TENM1, INO80, MIA2, TSPAN18, TBC1D25, MST1, TMEM52B, RPL13, AREG

Column: mmc8.xlsx-T11-Gene_refGene
Caption: Patient SCLC 5 Annotated Mutations by Sample
Genes (483): BSN, TWF1, EML5, PIGZ, UNC79, SYNRG, LRRC32, IGSF3, ELAVL2, BLTP3A, LRP3, LRP1B, IL17REL, TGM6, PHF8, PIGR, CD2AP, FOXC2, PACRG, MROH2A, PTPRB, ADGB, ARHGAP33, ANK2, SRP72, ZFP82, FOXK2, DMD, LMTK3, PDE4A, WDFY4, DNAJC13, ADGRA1, SNX19, ITSN2, LRCH1, NDUFAF4, CCL11, MAD1L1, CFAP69, NUTM2F, CGREF1, AICDA, ADGRF5, RBMX, MAGEC1, FLVCR2, FAIM, PPP1R10, ADGRB1, CNTN4, AS3MT, PAK1IP1, PBOV1, TRPS1, GPM6B, ZCCHC12, CDH12, SPATA7, SEZ6L, EXOC3L4, GOLGA6L22, FLG2, FEZ1, MAGED2, KCTD1, PIK3C2B, NLGN4X, CDKL5, PCDHA10, TRDN, CD163L1, SATL1, WWC3, NFIC, PTCD1, GPIHBP1, KCNIP2, MS4A14, OXSR1, RIT2, POLDIP2, TBC1D25, UNC5D, HDAC6, IGSF1, ABCD1, SUN3, ZSCAN25, BRWD3, PLEC, CAMK2D, CDH9, ZNF775, SLCO1C1, GABRA3, DACT1, PPP1R21, MUC4, OR5AR1, COL1A2, MST1, KBTBD13, NRSN1, SST, DCAF12L2, IL1RAP, DCN, SCUBE3, SLPI, NFASC, ANAPC5, OR8K3, COL21A1, ALDH1L1, SPATA6, RPL13, AR, COL4A6, AAR2, OR10H2, HRNR, HINFP, ATP8B2, AKAP13, UNC13C, FBXL7, SANBR, PMFBP1, MAGEB6, RNF217, RTL5, PAH, IGFN1, ARHGAP22, L1CAM, RIC1, MTCL1, TOGARAM2, KIF21B, GNA12, GRIN2A, POTEM, OR2T11, WNK2, LHFPL1, GPR139, HTT, L2HGDH, LPO, MUC12, ZNF229, ZNG1A, COL7A1, ITGA2, TIMELESS, TPCN2, PTH2R, ATG7, NLRP8, ZNF669, ADAM9, CEP131, CD99L2, TNFRSF11B, ZNF555, ZSCAN32, ITGA4, HMCN1, ARL14EPL, ABTB1, MPP1, GPM6A, ATP8B4, BBX, BLTP1, METAP1, LPAR5, ZBTB35, TTC28, NTRK1, FSCB, MXI1, ATP10D, OPCML, GK, ADRA1A, FBXO8, SLC26A4, MLLT1, POM121C, CEP162, TASOR2, RP1L1, NPHP3, CLEC10A, RNF31, VPS11, BEX4, PCTP, IER3IP1, TIA1, PIEZO2, ANKRD11, MUC16, WASHC1, MTNR1B, TKTL2, OR4C16, DMRT3, CCNF, FLG, POC1B, GLOD5, OR5K3, TMEM132C, OR5H15, ZNF536, ZNF467, CDH23, STYK1, FRMPD2, SPEF2, PPAN, RYR2, GPRASP1, ZNF629, LRFN2, GHSR, FBXL16, MINPP1, TAS2R60, OR51G1, MIA2, CCDC120, TSPAN18, EFHB, CDCA2, PSG11, PRR35, NUTM2A, ELN, COL20A1, FTSJ1, CSPG4, AGO4, NEB, ERBB4, SAGE1, NKX2-6, ARMC6, PPP6R2, LRRC7, C1orf226, CHST4, DDX60L, DDX23, SACK1G, LILRA4, F2RL1, HMGA2, TMEM52B, RTL8B, PDZD2, OR4N2, FFAR2, SAMD3, ZNF468, PTPRD, MAP4K3, LRRN2, SPATA31A6, OR6N1, NLRP5, CMYA5, OR13D1, VPS13C, COL9A1, RELN, APLP1, NECTIN3, MUC19, NSD2, TUBB2B, LAMB4, SPANXN5, FAT4, PTTG2, SMYD1, OLIG1, ADAMTS14, PLXDC2, HEPHL1, LIMA1, DOHH, GATA4, CHCT1, IGSF22, IGDCC3, TDRKH, ODF1, SPG7, WHR1, POLR3A, DNMT1, PATJ, SEMA3E, CWC25, FRMPD3, SLCO4A1, LRRC4B, FERD3L, LBX2, DYNC1H1, CACNA1A, RASSF10, OR8A1, OR4C12, MAFK, OR13A1, HIVEP1, HEPH, RPS6KA6, PSMC1, SLCO1B3, NPC1L1, FAM135B, EPB41L4B, ADAMTS12, TFE3, SVIL, CLSTN1, ATP10A, ARHGEF9, POLR2J3, CFHR2, PAGE5, TMED3, GABRE, CDK5RAP1, TENM1, CYP21A2, IQSEC3, SLC35F1, IMPDH1, PRAMEF1, DSP, LRRC40, NHLRC2, CHRM3, USP38, MEF2D, CUX1, OR10G2, PDE3B, GLDC, ELFN1, CRMP1, GARIN5B, IGBP1, PRICKLE3, ABCA1, TCEAL6, CNTNAP3B, TUBB4A, ERCC2, BRINP3, CALB2, NHS, DMXL2, PLEKHH3, SPATA31F1, DNAH12, CAPN15, GDPD2, TPR, RYR1, RNASE7, ADGRG4, MYO18B, SPATA31A3, TMX3, EMCN, TP53, OSGEP, FAHD1, ENGASE, ZNF418, CDC27, PLK2, EVX1, APOA4, POLR3B, SLC25A12, PHF14, BTBD3, DIPK2B, PLXND1, GON4L, ACSM4, TENM2, PRR12, GCC1, RIMS1, MYLK4, NHSL2, SCN10A, SCN1A, RUFY3, KLC1, MYO9B, DNAH5, NYX, MUC3A, SPHKAP, PFKFB1, SH3KBP1, MTMR11, ABCA13, TTN, IQSEC2, PFN2, VANGL1, PCDH11X, LRRIQ4, KLHDC7B, CT47A6, KRTAP5-5, CIAO3, VWC2, ADGRG2, MRPL43, RTKN2, C8orf34, ZNF679, PABPC5, TAS2R10, NCBP2, CMKLR1, PIGN, DCAF12L1, KIF1B, PYCR1, ZAN, CUL4B, TRMT2B, OBSCN, DDX60, TAF7L, NID2, SYNGAP1, SCN9A, NFE2, PLD1, PNPLA7, ZNF469, GPN1, FGL2, INO80, PNLIP, FAM90A1, MUC5B, ALOX12, CBX5, CHST15, ATN1, PLN, AK2, CADM3, SHTN1, NCAN, SERPINB6, ZNF500, RALYL, DGKZ, RNF213, UTRN, CD1E, FAM171B, VWA3A, PLPP4, FSCN3, CPM
